Paper: PMC6379108
Gene lists read by software from the paper's tables and supplementary files (Rummagene). Names were converted to human gene symbols, whatever the organism studied; row order is not kept.

Column: v1.xml-Table_2-Unnamed_7
Genes (13): ADGRL4, CFAP77, CLPB, CRISPLD1, EFCC1, KIF2B, LMO1, MAN2B1, MAP3K7, MTTP, OTOL1, SPRED1, TACR1
